Paper: PMC9840815
Gene lists read by software from the paper's tables and supplementary files (Rummagene). Names were converted to human gene symbols, whatever the organism studied; row order is not kept.

Column: mmc2.xlsx-Feature_Comparison-Unnamed_1
Caption: Supplementary material
Genes (18): GLI2 LPIN1 CHD1 MYOCD LCORL S100P FAM240C SREK1 SBSPON EIF1AY UBL7 UNC5D H2BC21 DAD1 ZC3HAV1L APLP1 F8A2 CNTNAP3B

Column: mmc2.xlsx-Feature_Comparison-Unnamed_2
Caption: Supplementary material
Genes (17): DBX1 TRDMT1 SRGAP2B PPIAL4E NR3C2 NCAM2 ZC3H15 ZDHHC18 GADD45A C14orf39 PLEKHM1 MITF TNFSF4 CLINT1 SLC29A2 TSPAN32 PLA2G4A

Column: mmc2.xlsx-Feature_Comparison-Unnamed_3
Caption: Supplementary material
Genes (14): PFN2 MAP3K5 ZNF292 HCN3 TNS3 NCOA7 CPLX2 TMEM47 PRKACB NEXMIF TRIB2 ZMYND11 SIX4 RHOT1

Column: mmc2.xlsx-Feature_Comparison-Unnamed_4
Caption: Supplementary material
Genes (15): GRM5 SIX4 PAPPA OSR1 STXBP5 CFI UNC5C RESF1 HCN3 FAM135A ZMYND11 HACD3 SCAMP1 TMEM47 CPLX2

Column: mmc2.xlsx-Feature_Comparison-Unnamed_5
Caption: Supplementary material
Genes (17): MITF USH2A ZMYND11 STARD13 ZBTB34 SIX4 CPEB2 ATP11B TXLNG YOD1 ADAM18 CD69 TRMT9B TMEM65 TWF1 CPLX2 HCN3

Column: mmc2.xlsx-Feature_Comparison-Unnamed_7
Caption: Supplementary material
Genes (9): DUSP12 MGST1 TDRD3 ZNF208 PRRC2C ANXA2 CFI OSBPL10 CPAMD8

Column: mmc2.xlsx-Feature_Comparison-Unnamed_8
Caption: Supplementary material
Genes (14): COL4A3 PKP4 TIMP2 MITF CEP15 MRFAP1L1 MGST1 CLCC1 IRF1 ZC3H7A TMED10 GSTM4 CHRM3 CD6

Column: mmc2.xlsx-Feature_Comparison-Unnamed_9
Caption: Supplementary material
Genes (12): IGLL1 CMPK2 MX1 CXCR3 IFIT3 ANKRD45 IFI44L RRAS2 PARP9 IFI27 TRAF1 IRF7

Column: mmc2.xlsx-Feature_Comparison-Unnamed_14
Caption: Supplementary material
Genes (14): HLA-DPA1 TCL1A LTB MEF2C IFI44L OAZ1 AREG MT-CO1 PLD4 CD79B NIBAN3 VPREB3 NFKBID STAG3

Column: mmc2.xlsx-Feature_Comparison-Unnamed_15
Caption: Supplementary material
Genes (15): RGCC FTH1 ILK SYTL3 MT-CO1 PELI1 FERMT3 SLC40A1 SNX9 AQP3 IL32 PRDM1 OAZ1 CASP8 IFI44L

Column: mmc2.xlsx-Feature_Comparison-Unnamed_17
Caption: Supplementary material
Genes (16): DUSP6 IL1R2 SEMA6B FGL2 LGALS2 THBS1 MAFB NR4A3 NR4A1 IFI27 CX3CR1 ASPH TNFRSF12A NFKBIZ G0S2 PLAUR

Column: mmc2.xlsx-Feature_Comparison-Unnamed_18
Caption: Supplementary material
Genes (17): DENND3 KLRC1 HES4 IFIT3 RGS1 FTH1 IFI6 IFI44L MT-CO1 CX3CR1 IL2RB PRDM1 MYOM2 NFKBIZ SYTL3 AREG TNFAIP3

Column: mmc3.xlsx-Feature_treatment_stage_predic-Unnamed_0
Caption: Supplementary material
Genes (18): DUSP1 EAPP PID1 NBPF14 PARP16 H3-7 BCL3 SLC38A2 MYLIP HSP90AA1 NBPF15 SPIN4 CCDC200 SNX6 ZBTB37 SLC3A2 SYNCRIP SDE2

Column: mmc3.xlsx-Feature_treatment_stage_predic-Unnamed_1
Caption: Supplementary material
Genes (18): UBE2D2 RBM24 EAPP MATN1 URI1 MACC1 NBPF14 SOX2 SDE2 ZFAND5 TWSG1 PPIAL4F ABHD2 RHOB FECH TRAK1 NOTCH2NLC MLLT3

Column: mmc3.xlsx-Feature_treatment_stage_predic-Unnamed_2
Caption: Supplementary material
Genes (19): SPIN2B PKMYT1 KLF6 TGIF1 MITF NBPF20 NCK2 MTX2 BMP2 CALM1 DUSP1 ATF4 LIAT1 ANXA1 SNX6 AKR1E2 CASC3 EAPP ST8SIA4

Column: mmc3.xlsx-Feature_treatment_stage_predic-Unnamed_3
Caption: Supplementary material
Genes (15): HMGB1 ARID4B UBAP2L TRAF6 MAB21L2 AMER2 GAN STRADB ZNF268 SMARCE1 IGSF11 RERE FAM120AOS TULP4 BRWD1

Column: mmc3.xlsx-Feature_treatment_stage_predic-Unnamed_4
Caption: Supplementary material
Genes (19): ZEB2 KCTD12 CDC73 SLK TUB PRR32 RRAS2 FGB RIMKLB SLC2A13 AMER2 PABPC1 SMARCE1 SRF TULP4 BRWD1 CFI AFF4 RHBDL2

Column: mmc3.xlsx-Feature_treatment_stage_predic-Unnamed_5
Caption: Supplementary material
Genes (16): TFAP2A TULP4 ARID4B RIMKLB AMER2 AFF4 TUB WIZ NIPAL1 RAB6A GUCD1 NFIC IGSF11 MEX3C CTDSPL2 MITF

Column: mmc3.xlsx-Feature_treatment_stage_predic-Unnamed_6
Caption: Supplementary material
Genes (12): DUSP6 H1-3 ZBTB37 H3C1 WDR74 DUSP2 SRSF7 ARRDC3 H4C16 ZC3H12A CALM1 COX11

Column: mmc3.xlsx-Feature_treatment_stage_predic-Unnamed_7
Caption: Supplementary material
Genes (14): ZNF599 ARPC1B NHLRC2 H3C7 CXXC5 CFI CHCHD2 H2BC10 NTSR1 TRIM41 PHETA1 IRS2 MACF1 PDE6B

Column: mmc3.xlsx-Feature_treatment_stage_predic-Unnamed_8
Caption: Supplementary material
Genes (17): LDHB TOB1 LASP1 CC2D2A SNX32 RFC4 TRAF4 POLDIP3 RFTN1 ASTL TOR2A ZC3H12A DUSP2 ZBTB37 OTUB2 MITF ALG10
